Paper: PMC11025255
Gene lists read by software from the paper's tables and supplementary files (Rummagene). Names were converted to human gene symbols, whatever the organism studied; row order is not kept.

Column: 12967_2024_Article_5153.nxml-Table_1-PPI
Genes (5): ITIH3, ITIH4, ITSN1, NT5C2, PSMA4

Column: 12967_2024_5153_MOESM2_ESM.xlsx-4-Unnamed_2
Genes (105): ACTR5, AGER, AMT, ANKIB1, ATP6V0D1, BAG4, BAG5, C2orf69, C4orf33, CA8, CATSPER2, CCDC122, CCS, CDHR1, CDK5R1, CKB, CNIH4, COQ8A, COX6B2, CREM, CTSS, CUL9, CUTA, CYP21A2, CYP2D7, DDX56, DNPH1, DUS2, EDC4, GABBR1, GATAD2A, GIGYF1, IGSF9B, IMMP2L, INO80E, INPP4B, ITIH4, ITSN1, JRK, KAT5, KIAA0040, LRCH1, LRFN4, LRRC56, LTBP3, MAP3K6, MCM9, METTL9, MUSTN1, MYRF, NMB, NT5C2, NUP88, OPN3, PDIA3, PHETA2, PJA2, PLEKHJ1, PM20D1, POGZ, PPP2R3C, PPP6C, PSEN2, PSMA4, RABEP1, RABEPK, RABGAP1L, RCE1, RERE, RNASEH2C, RPL12, RPL13, RSRC2, RTN3, SACK1D, SCAMP1, SCML4, SDK1, SELENOO, SERF2, SERPINC1, SFXN2, SGTA, SLC39A3, SPATA2L, SPATA33, STIMATE, STK24, SZT2, TDRD9, THAP5, THOC3, TMCO6, TMED4, TMX2, TOP6BL, TRMT61A, UBE2Z, UGGT2, WDR55, YJEFN3, YPEL4, ZBTB12, ZDHHC5, ZSCAN29

Column: 12967_2024_5153_MOESM2_ESM.xlsx-5-Unnamed_2
Genes (25): ACE, ADAM22, AGRP, ASF1A, BTN3A1, CCS, CHST12, CKMT1A, CTSS, DNER, DNPH1, DPEP2, ERLEC1, HS6ST3, IGLON5, ISLR2, ITIH1, ITIH3, MICB, NSF, PCNP, PSMB4, PXDN, TIMP4, TMEM106B

Column: 12967_2024_5153_MOESM2_ESM.xlsx-10-Table_S10_Molecular_docking_results_of_target_and_predicted_drug
Genes (11): BTN3A1, CCS, CTSS, CYP21A2, DNPH1, ITIH3, ITIH4, NT5C2, PSMA4, PSMB4, TIMP4
